Paper: PMC7258806
Gene lists read by software from the paper's tables and supplementary files (Rummagene). Names were converted to human gene symbols, whatever the organism studied; row order is not kept.

Column: main.nxml--Gene
Caption: **Table 1**  Summary of studies which reported association between SNPs and host responses to respiratory infectionsTMPRSS23,284 GWASInfluenzaACE2rs2285666rs112171234, rs12010448, rs143695310, rs1996225, rs200781818, rs2158082, rs4060, rs4646127, rs4830974, rs4830983, rs5936011, rs5936029, rs6629110, rs6632704, rs75979613ACESeptic shockIL1RNIL-4IL-6IL-10A-1082 G (rs1800896)CAPPneumococcal diseaseCCL2CCL5TNFα−308 G > A rs1800629, -863 C > A rs1800630SepsisIFN-γPulmonary tuberculosisTLR1TLR2BronchiolitisTLR4TLR9CD14SARSCD55CD209SFTPBVDRRSVHLA
Genes (18): ACE, ACE2, CCL2, CCL5, CD14, CD209, CD55, IL10, IL1RN, IL4, IL6, SFTPB, TLR1, TLR2, TLR4, TLR9, TMPRSS2, VDR
